Paper: PMC7381741
Source: Rummagene, which extracts columns of genes from supplementary tables. Genes are given as human symbols even where the study used another organism, and not in the table's order.

Column: thnov10p8315.nxml--Sirtuin
Caption: Sirtuins, a family of NAD+-dependent protein deacetylases, contain seven members (SIRT**1**)  Classification, function and characteristics of mammal sirtuinsSIRT1SIRT2SIRT3SIRT4SIRT5SIRT6SIRT7
Genes (7): SIRT5, SIRT1, SIRT2, SIRT4, SIRT7, SIRT6, SIRT3
